Gene lists read by software from the paper's tables and supplementary files (Rummagene). Names were converted to human gene symbols, whatever the organism studied; row order is not kept.

Genes (41): A2M, ACTB, AGRN, ANXA2, ANXA5, APOE, APP, CDC42, CHGA, CPE, DPYSL2, FGB, FLNA, FLNB, FTL, GFAP, GLUL, HSP90AA1, HSPA5, ITIH3, LAMC1, LCN2, MBP, NCAM1, NELL2, NRXN1, PLG, PLP1, PLTP, PLXNB2, RELN, RNH1, RYR2, RYR3, S100A9, SPP1, TPP1, UCHL1, VASN, VIM, YWHAG
Column: fnins-13-00214.nxml--Symbol
Caption: reduced BDNF but with no information about the direction of regulation are summarized in **Table 3**  Perilymph proteins and corresponding abbreviations (gene names) and Uniprot IDs anticipated to be up and down regulated and with no information about regulation by simulation that cochlear BDNF is reducedNRXN1CDC42UCHL1PLP1MBPRYR3YWHAGRYR2SPP1NELL2HSP90AA1NCAM1GFAPTPP1LAMC1DPYSL2RELNFTLPLXNB2AGRNANXA5FLNBRNH1FLNAHSPA5LCN2ANXA2PLTPVIMAPPCPECHGAGLULITIH3VASNS100A9FGBPLGACTBAPOEA2M

Paper: PMC6445295
